Paper: PMC8575022
Gene lists read by software from the paper's tables and supplementary files (Rummagene). Names were converted to human gene symbols, whatever the organism studied; row order is not kept.

Column: dismir_supplementary_materials_r2_bbab250.docx-2-Motif
Caption: of our approach. Details of the training and test cohort composition were shown in **Supplemental Table 1**  Click here for additional data file
Genes (22): SP1, EGR2, SP2, VEZF1, E2F4, RARG, KLF16, GATA1, KLF6, HINFP, ZFX, MXI1, WT1, TBX15, PLAG1, PATZ1, MAZ, SMAD3, RARA, SP3, TAL1, EGR1
